Paper: PMC12675458
Gene lists read by software from the paper's tables and supplementary files (Rummagene). Names were converted to human gene symbols, whatever the organism studied; row order is not kept.

Column: Table2.xlsx-Table_S2-Unnamed_1
Genes (14): BOP1, CD63, CXCL16, GNB1, GPX7, IMP4, NCK1, NRK, PHLDA1, PLBD1, SOCS2, SRSF5, TMEM127, ZNRF1

Column: Table2.xlsx-Table_S2-Unnamed_4
Genes (23): BOP1, CD63, CTSB, CXCL16, DBI, GNB1, GPX7, IMP4, MAPRE1, NCF2, NCF4, NCK1, NRK, NUCKS1, PHLDA1, PLBD1, SOCS2, SRSF5, TMEM120A, TMEM127, WBP11, ZMAT2, ZNRF1

Column: Table3.xlsx-Table_S3-Key_Module_Genes_for_Hyperthyroidism_and_AF
Genes (101): ANKDD1A, ASCL2, ASPM, ATOSB, ATP11C, BMF, BRAF, CCDC124, CDCA5, CDH1, CEP152, CFAP95, CHST15, CLCF1, CRACR2B, CXCL16, CXCR1, DENND3, DLGAP5, EGR2, ESAM, ETAA1, F11R, FAM13A, FAM151A, FES, GLB1L3, GNB2, GPR176, GPR55, GSTM1, HBA2, HFE, HOXB4, HYLS1, ID1, IL1RN, IRAK3, KCTD10, KIF27, LAT2, LRP2BP, MARK2, MID2, MRM2, MSRB1, MUC20, MUC4, MYL4, N4BP2, NCF4, NIBAN3, NLRP2, OR2A4, OR2W3, P2RX1, PANX2, PHLDA1, PLBD1, PLEKHM3, PLK3, POC1A, POM121, PRMT2IP, RAB31, RFX3, RPS26, RRAGC, S100A11, SCO2, SDHAF3, SDHAF4, SESTD1, SH3BGRL3, SH3GL1, SIRPA, SLC15A4, SLC25A37, SLC2A8, SLC35A2, SLC38A5, SLC43A2, SLC45A4, SLC5A12, SOCS3, SPIRE1, TEKT1, TFE3, TMEM127, TMEM33, TMPRSS11D, TNFAIP2, TUBB1, UPB1, USP31, WFS1, YBX1, ZBTB45, ZFYVE27, ZNF292, ZNRF1

Column: Table3.xlsx-Table_S3-Unnamed_1
Genes (296): ABHD8, ABTB1, ACP6, ACTB, ACTG1, ACTN1, ADCY4, ADGRE1, AKAP10, ALDH16A1, ALPL, ALPP, AMDHD2, ANPEP, AP3S1, APLP2, AQP9, ARAF, ARAP3, ARFGAP2, ARHGAP27, ARID4B, ARID5B, ARL4A, ARPC1B, ATAD1, ATG2A, ATP2A3, ATP5ME, ATP6V0A1, ATRIP, ATRX, AZIN1, BACH2, BCAP31, BIRC2, BNIP3L, BOP1, BRD2, BRI3BP, BRSK1, CA4, CA5B, CACYBP, CAMSAP1, CBL, CCDC112, CCDC91, CCND2, CCT7, CCZ1B, CD300LF, CD63, CEBPZ, CFAP119, CFAP410, CFD, CHCHD2, CHD8, CLCN7, CNGB1, CSTB, CTRC, CTSB, CYTH4, DAPP1, DBI, DCAF8, DDHD1, DDX27, DDX47, DDX60L, DEGS1, DEK, DENND4C, DET1, DHX34, DHX38, DIABLO, DLAT, DMAP1, DRD3, DUSP28, DUSP3, DVL3, EDAR, EEIG2, EFCAB14, EIF2AK4, EIF3L, ELF1, EOGT, EPN1, ETFRF1, EVI5, EXD3, F8A1, FAF1, FAM120AOS, FAM50A, FBXL16, FGD3, FOSL2, GATD3, GBP4, GLS2, GNB1, GPX7, GRK2, HARS1, HAUS5, HDDC3, HERC3, HES4, HEXD, HIGD1A, IL18BP, IMP4, ING5, INO80B, ITM2B, ITPR1, ITPRIP, KCTD7, KIF16B, KLHDC3, KRT10, LAMP3, LHFPL6, LILRB3, LIME1, LPAR2, LRCH4, LRG1, LSP1, MAD2L1, MAGEL2, MAGT1, MAP3K12, MAP4, MAP4K3, MAP7D1, MAPRE1, MARCKS, MCOLN1, METTL23, MFN2, MFSD11, MIDN, MRGBP, MRPS16, MVD, NAA15, NCAN, NCF1, NCF2, NCK1, NDUFS7, NFE2, NQO1, NRK, NSD3, NUAK2, NUCKS1, NUDC, NXT2, OAS3, ORAI1, OSTM1, OTUD1, PDE6D, PDLIM7, PGLYRP1, PICALM, PIGQ, PIGX, PLOD1, PLP2, PNPLA6, PNPLA7, POMT1, POU2F1, PPM1F, PPP1R2, PPP2R1B, PPP6R1, PRELID3B, PROK2, PRPSAP1, PRRT2, PSMA3, PTP4A1, R3HDM4, RANBP1, RAPGEFL1, RASAL3, RAX2, RBM27, RBM3, RBM4, RCBTB2, ROM1, RPL3, RPL31, RPL39, RPL7A, RPLP0, RPS13, RPS2, RPSA2, S100P, SEC61B, SECTM1, SEMA4C, SERINC1, SETD9, SF3B2, SF3B6, SH3BGRL, SH3KBP1, SHOC2, SIGLEC6, SLBP, SLC15A3, SLC16A3, SLC25A10, SLC44A2, SLC5A3, SMCHD1, SOCS2, SP110, SPATA2L, SPI1, SPIDR, SRPK2, SRSF5, SRSF8, SSTR2, ST3GAL2, ST8SIA1, STAT2, STX5, SYNJ2BP, TADA1, TAF13, TCAIM, TFDP1, THBS3, TKTL1, TMBIM6, TMEM120A, TMEM38B, TMEM91, TNFAIP6, TOMM20, TP53I13, TPRA1, TPRN, TRAPPC2L, TREM1, TRIM41, TSC22D2, TSEN34, TSSC4, TUT7, UBE2D2, UBE2L6, UBE2M, UBXN2A, UBXN6, UHMK1, USP34, VARS2, VBP1, VPS4B, VRK3, WASHC1, WBP11, WDR44, WDR47, YJU2B, YPEL3, ZBTB48, ZC3H3, ZFP36L2, ZGPAT, ZMAT2, ZNF223, ZNF419, ZNF565, ZNF674, ZNF773, ZNF830, ZNG1C, ZRANB1, ZZZ3

Column: Table3.xlsx-Table_S3-Unnamed_2
Genes (157): ABI2, ABLIM3, ABTB2, ACSF2, ACSS1, ACTN2, ANKRD6, ARHGAP1, ART5, ASL, AUTS2, BDH2, BIRC3, BMPER, BOP1, C11orf24, C8orf88, CA14, CACNA1D, CACNA2D2, CACNA2D3, CASKIN1, CCDC163, CCDC183, CD63, CDCA7L, CEL, CHADL, CHCHD7, CHGB, CMTM8, COL21A1, COL28A1, COLQ, COPG1, CRTAC1, CTXND1, CYFIP2, DAND5, DDR1, DENND2A, DGKI, DPF2, EHD3, ENO3, ESRRB, ETV5, EXT1, FAM53A, FAM81B, G0S2, GAB2, GALNT10, GCAT, GCDH, GEMIN4, GFOD1, GGTA1, GHRH, GNAO1, GPR183, GRIP2, GYS1, HDLBP, HK2, HOOK2, HTRA1, IGFBP2, IMP4, ITGA10, ITGA2B, KBTBD11, KCNH2, LDHD, LGR6, LMAN2L, LRRC4C, LRRTM1, MARCHF3, MATCAP2, MCOLN3, MDFIC, MPZ, MRO, MTCH1, MYOCD, MYRIP, MZT2A, NCF4, NCOR2, NES, NPPA, NPPB, NRF1, NTM, ODF2, OLFML2A, P2RX5, PAPLN, PCSK1N, PCSK2, PCYT2, PHLDA1, PI4K2A, PLEKHA7, PLIN2, PMM2, POPDC2, RAB11FIP2, RASGEF1A, RBP1, REC114, RELN, RGS4, RGS6, RHAG, RIC8A, RIMKLA, RND2, RNPEP, RPL3L, RXRA, SCPEP1, SERPINI2, SH3RF3, SIK2, SLC15A2, SLC16A14, SLC25A26, SLC39A13, SLC40A1, SLN, SMTNL2, SNX22, SNX4, SOX10, SPINK2, SPRY4, SRSF7, ST6GALNAC2, SURF4, TDRD9, TMEFF2, TMEM120A, TMEM127, TMEM163, TMEM184B, TMEM43, TMEM71, TNNI3, TNNT1, TRMT6, ZBTB47, ZCCHC10, ZDHHC16, ZNF521, ZNRF1

Column: Table3.xlsx-Table_S3-Unnamed_3
Genes (114): ADGRG2, AHNAK2, ALDH18A1, ALDOC, ARHGAP30, ARHGAP45, ARL4C, ASPN, BASP1, CCDC102B, CCL19, CD2, CD53, CDIPT, CDK8, CELSR2, CHST6, COL12A1, COL14A1, COL1A1, COL1A2, COL3A1, COL5A1, COL7A1, COL8A2, COMP, CORO1A, CPLX1, CRLF1, CTNNBL1, CXCL16, CXCR4, DPEP2, DPT, DTX4, EVI2A, FAM228A, FARP1, FAT3, FCER1G, FCGR2B, FCGR3B, FCMR, FGL2, FMNL3, FMOD, FRZB, FSTL1, GDF7, GGCX, GSDME, GUSB, HAPLN1, HCLS1, HCST, HHAT, HLA-DMA, HLA-DPB1, HTR2B, IL10RA, IL17D, ITGAL, ITGB2, KDELR3, LDLRAP1, LHFPL2, LILRB2, LOX, LOXL1, LRRC17, LTBP2, MAN2A1, MOXD1, MXRA5, MYO1F, NCF2, NRK, OLFML2B, PAMR1, PARVG, PDGFA, PDIA5, PEX19, PXDN, RALGAPA2, RASA4, RPS6KA1, SCUBE2, SEPTIN11, SERPINE2, SFRP4, SH3TC1, SLC26A2, SLC30A3, SMAP2, SMOC2, SRPX2, STS, SUSD1, TBC1D2, TBC1D20, TCEA3, TGFBI, THBS2, TMEM119, TNC, TNNI1, TRPV2, TSPAN5, TYROBP, VSIG4, WDR59, WIPF3, XG

Column: Table3.xlsx-Table_S3-Unnamed_4
Genes (331): ABCF1, ABCG1, ABHD5, ADGRE5, ADSL, AGTRAP, AIFM2, AK4, AKAP6, ALAS1, ANKRD26, APH1B, APMAP, ARCN1, ARF4, ARPP19, ATMIN, ATP5MG, ATP6AP1, ATP6V1B2, ATP6V1C1, ATP6V1D, ATP6V1E1, ATP9A, ATPAF2, BNC2, BNIP3, BPNT2, BUD31, C17orf75, C19orf12, C6orf62, CCDC3, CCDC50, CD47, CDC26, CDK13, CDK7, CEP15, CERK, CHMP2A, CHST11, CISD1, CLASP1, CLTC, CNN2, COPB2, COQ2, CRADD, CREBL2, CSGALNACT1, CSNK2A2, CSRP1, CSRP3, CTSB, CYB5R4, CYSTM1, DAPK2, DARS2, DBI, DCPS, DCTD, DDI2, DDX18, DDX46, DENND2B, DENND5A, DIRAS3, DIS3L, DISP2, DKC1, DKK3, DNM1L, DOK5, DOP1B, DPAGT1, ECHDC2, ECI2, EEF1B2, EFL1, EIF3D, EIF5, EMC8, ERMP1, EXOSC7, EXT2, FBXL17, FBXO25, FJX1, FKBP14, FN3KRP, FRMD3, FRMD5, FUCA2, FUNDC2, FXR2, GABRE, GALNT18, GFPT1, GGCT, GNB1, GNPDA1, GOLGA4, GORASP1, GOSR2, GOT1, GPN2, GPNMB, GPX7, GSR, GSTO1, GZF1, H2AC6, H4C8, HDAC3, HEXB, HINFP, HOGA1, HUS1, ICMT, IK, IMPDH2, INPP5J, IPO7, IRGQ, ITGAE, JPT1, KANK1, KANSL1, KATNAL1, KDM7A, KIFAP3, KIZ, KLHL34, LAPTM4B, LAPTM5, LCMT1, LDB3, LDHB, LGI4, LRR1, LRRC2, LRRN3, LSM3, LTAP1, LY6G5C, MAGI3, MAK16, MAPK14, MAPK8IP3, MAPRE1, MCM2, MED25, MGST3, MIOS, MKRN1, MLYCD, MPC1, MPND, MPP1, MPV17, MRFAP1L2, MRPL34, MRPL37, MRPL42, MSANTD3, MSL3, MTCL1, MTMR2, MYOM1, MYPN, NCK1, NDUFAF7, NDUFS1, NDUFS5, NEIL2, NEK7, NGRN, NINL, NIPA2, NKAPL, NME1, NME4, NPC2, NT5C2, NTAN1, NTNG2, NUCKS1, NUDT16, NUDT21, ODC1, ORMDL2, ORMDL3, OSM, OXCT1, P3H2, PDE2A, PFKP, PHF5A, PHYKPL, PITPNB, PLA2G4F, PLBD1, PLEKHB2, POLR2D, POLR3K, POPDC3, PPP1R3C, PPP3CC, PRELID2, PRPSAP2, PRR32, PSMD8, PSMD9, PSMG1, PTCD3, PTGES3L, PTPMT1, PTPRU, PTTG1IP, PUDP, PVR, RAB28, RAB29, RABGGTB, RAD50, RALGDS, RAPH1, RARS1, RBFA, RBM12, RBM19, REEP5, REXO4, RHOQ, RNF114, RNF14, RPSA, SAP18, SARS1, SCML2, SCO1, SCRN1, SEC13, SENP2, SETX, SGCB, SH2B3, SIAH2, SLAMF8, SLC12A2, SLC14A1, SLC25A15, SLC25A4, SLC25A46, SLC25A5, SLC31A1, SLC35B1, SLC37A4, SLC61A1, SLC6A16, SMARCD3, SNAP29, SNAP47, SNAPC1, SNX12, SNX7, SNX8, SOCS2, SPIRE2, SRPRB, SRSF5, SSR3, STARD7, STN1, SUMF1, SUPT3H, SUSD2, SYCN, TALDO1, TARS1, TBC1D19, TCEA1, TCP11L1, TENT5A, TLCD5, TM2D2, TM6SF1, TMED3, TMEM208, TMEM248, TMEM9B, TNKS2, TOMM40L, TPI1, TRAPPC3, TRIM45, TRIP12, TRNP1, TULP3, TULP4, TXNDC15, UBE2Q2, UBFD1, USP16, USP46, VDAC1, VIRMA, VPS26B, VSTM2L, VTI1B, WBP11, WIPI1, WSB2, XNDC1N, XPR1, XRCC5, YIPF1, YIPF5, YIPF6, YME1L1, YPEL1, YWHAQ, ZC3H8, ZDHHC4, ZHX2, ZMAT2, ZNF106, ZNF385B, ZNF501, ZNF546
